Source: Rummagene, which extracts columns of genes from supplementary tables. Genes are given as human symbols even where the study used another organism, and not in the table's order.

Genes (18): ACVRL1, BOLA2B, CERKL, EDNRB, GNG4, GPR21, HBG2, HSD11B1, LAMC3, LRFN4, RUMY2, SEZ6, SMPDL3B, STEAP2, TEX35, TNFRSF12A, TRIM6, VTN
Column: MMJ3703-0171.nxml-Table_2-Gene

Paper: PMC12547326
